Gene lists read by software from the paper's tables and supplementary files (Rummagene). Names were converted to human gene symbols, whatever the organism studied; row order is not kept.

Genes (7): AHCY, CBS, CTH, GCLC, GSR, SLC7A11, TXNRD1
Column: 43018_2022_355_MOESM20_ESM.xlsx-Ext_Fig_4b-Unnamed_1

Genes (347): ADGRL1, AFDN, AFG3L2, AFM, AFMID, AFP, AGER, AGO1, AMPD2, ANTXR2, ARPC1A, ARRB1, ATP5F1B, BBOX1, CAMK2A, CAMKK2, CAPN5, CCL13, CCNB1, CCT2, CCT4, CDK8, CELA2B, CHPF, CHRM4, CHRNA1, CHST2, CHUK, CIB3, CIITA, CKM, CLCA2, CLIP1, CLK2, CLK4, CLNS1A, CLSTN1, CLTB, CLXN, CNTF, CNTFR, COCH, COG8, COPA, COPB1, COPB2, COPZ1, COX6B2, CPA6, CPEB4, CPM, CPO, CPOX, CPZ, CR1L, CRACR2A, CRB1, CREBBP, CREM, CRLF2, CRYAA, CSE1L, CSNK2B, CTSW, CWC27, CYB5R2, CYCS, CYLC1, CYP26C1, CYP2F1, CYP2S1, DAG1, DBH, DBI, DBX1, DCLK1, DDHD1, DDX1, DDX23, DDX27, DLX6, DNAI2, DNAL1, DNALI1, DNASE1L2, DONSON, DPP9, DPYSL4, DRD1, DRD5, DSCAML1, DSG4, DUSP1, DUSP11, DUSP16, DUSP18, DUSP6, DUSP8, EFS, EFTUD2, EGLN3, EID2, EIF2AK2, EIF3L, EIF4EBP2, EIF4H, EIF5A, EIF5B, ELANE, ELAVL4, ELF5, ELMO3, ELOVL2, ELOVL3, ELP3, EN2, ENOX2, ENPEP, ENPP3, ENPP5, ENTPD1, EPAS1, EPHA3, EPS15, ERCC2, ESRRB, ETF1, EWSR1, EXOSC1, EXOSC8, EXTL1, EZH2, F2R, F2RL2, F7, FAAH, FABP5, FAP, FCN2, FCRL2, FKBP14, FKBP7, FKBP9, FLG, FLRT1, FMNL2, FMO1, FOSL2, FOXA3, FOXS1, FUT7, FXYD6, FXYD7, FZD4, FZD5, FZD6, G6PC2, GAB1, GABRA5, GABRR1, GAK, GALNS, GALNT11, GALNT15, GALNT3, GAN, GANC, GAPDHS, GBA2, GBP1, GC, GCH1, GCKR, GDA, GDF5, GDI2, GFPT1, GFRA3, GGA2, GGA3, GGH, GK5, GLB1L, GMPR, GNA11, GNA13, GNAT1, GPR78, GPX4, GPX6, GRIA3, GRIN2B, GRIN2C, GSR, GSTK1, GSTM1, GSTM5, GTPBP4, GUCY1A2, HADHB, HAGHL, HAS1, HBA1, HBB, HBG1, HBZ, HDAC1, HDAC10, HDAC11, HIBCH, HLTF, HMMR, HNRNPK, HNRNPU, HOXB5, HSD17B1, HSD3B1, HTATSF1, HTR6, IKBKE, IL12RB1, IP6K2, IRF5, ITFG2, ITGA8, KCNN2, KDR, KIF1A, KIF23, KIF9, KLHL12, KLHL17, KLHL25, KLHL5, KPNA1, KRT31, KRT75, KRT76, MAP3K10, MAP4K4, MAPK10, MARK4, MCOLN3, MDH2, MDM2, MDM4, MED1, MLLT6, MLPH, MLXIPL, MMD, MMD2, MME, MPI, MPL, MPP7, MRTFB, MSI2, MSR1, MTCH1, MTG2, MYBL2, MYH2, MYH4, NAA38, NEK4, NSD1, NUP93, PCCB, PDGFD, PDS5A, PEX6, PFKFB3, PGGT1B, PHF21B, POFUT1, PPFIA2, PPIB, PPP1R15B, PRC1, PRKAG3, PSMC2, PSMD7, PTGES2, PTPN23, PTS, PUF60, PYDC1, PZP, QTRT2, RAB11B, RAB25, RAD51, RAN, RASD2, RASGRF2, RBM22, RBM8A, RBP3, RIGI, RIPK4, RNF112, RRM1, RRM2, RXRA, SAP18, SCAMP5, SEPTIN5, SIRPG, SLC11A1, SLC22A12, SLC27A1, SLC27A5, SLC2A12, SLC2A4, SLC31A2, SMARCB1, SNRNP200, SNRPB2, SNRPD2, SNRPE, SNW1, SPP1, SRSF3, ST3GAL4, SUPT5H, SUPT6H, SUSD2, TGFBR2, TGFBR3, TGIF2, TGIF2LX, TGM7, TPX2, TRRAP, TSKU, TUBA1B, TUBB, UBE2J2, UBL5, UGGT1, USPL1, VARS1, VCP, VHL, XAB2, ZCRB1
Column: 43018_2022_355_MOESM2_ESM.xlsx-Supplementary_table_1-Unnamed_0
Caption: metabolism that detoxify lipid peroxides (Fig. 3b,c, Extended Data Fig. 2a and Supplementary Table **1**)  Supplementary Table 1: List of top hits from the MYCN synthetic lethal high-troughput screen. Supplementary Table 2: gRNAs and oligonucleotides used in the paper

Genes (8): ATF3, ATF4, CARS1, CHAC1, CTH, HMOX1, SLC1A4, SLC7A11
Column: 43018_2022_355_MOESM5_ESM.xlsx-Fig_2d-Unnamed_4

Genes (6): CARS1, CHAC1, CTH, HMOX1, SLC1A4, SLC7A11
Column: 43018_2022_355_MOESM18_ESM.xlsx-Ext_Fig_3h-Unnamed_2; 43018_2022_355_MOESM18_ESM.xlsx-Ext_Fig_3i-Unnamed_3

Genes (36): AKR1C3, ARRDC3, ASNS, ATF3, ATF4, ATP6V1G2, BBOX1, CARS1, CDKN1A, CHAC1, CTH, DDIT4, GCLM, GPT2, HERPUD1, HMOX1, JDP2, KLHL24, NFE2L2, PCK2, PSAT1, SAT2, SESN2, SLC1A4, SLC1A5, SLC38A2, SLC3A2, SLC7A11, SLC7A5, TFRC, TP53, TSC22D3, TUBE1, VEGFA, VLDLR, XBP1
Column: 43018_2022_355_MOESM18_ESM.xlsx-Ext_Fig_3j-Unnamed_3

Genes (9): AHCY, CHAC1, GCLC, GPX4, PTGS2, SLC1A5, SLC7A11, TFRC, TXNRD1
Column: 43018_2022_355_MOESM13_ESM.xlsx-Fig_7f-Unnamed_1

Paper: PMC9050595
